Source: Rummagene, which extracts columns of genes from supplementary tables. Genes are given as human symbols even where the study used another organism, and not in the table's order.

Genes (7): CDH1 SERPINE1 SMAD3 GAPDH SNAI1 SMAD2 FN1
Column: CAS-109-2211-s002.docx-0-Gene
Caption: normalized to the expression of GAPDH (glyceraldehyde‐3‐phosphate dehydrogenase). Primer sequences are shown in Table **S1**  Click here for additional data file

Genes (101): PDGFA FRMD6 LFNG TGFBI CCL2 COL5A1 FSTL3 MMP17 RHCG ZDHHC1 PPP1R13L RND1 ATOSB IER3 PLEK2 COL4A2 ZNF185 VEGFA MMP2 ETS2 FERMT1 SMTN PODXL TIMP2 CITED4 COL4A1 IL11 ADAM19 EVA1A TPM1 CRIP2 NCOR2 MICALL2 ANXA8L1 PACSIN3 MFGE8 FSTL1 PIEZO1 LMCD1 MT2A SH3KBP1 SELENOH TCF7 AFAP1L2 CMTM3 GALNT18 PHLDB1 COXFA4L3 HAPLN3 ARHGEF18 CCN2 P4HA3 FURIN SEC14L2 SERPINE1 PDLIM7 LAMC2 SPOCK1 STRA6 BLOC1S2 VGF BMP2 ABLIM3 ANPEP PMEPA1 THBS1 ITGA5 PLAU GADD45B EPHB2 IGFBP7 OLFM2 TP53I3 MRC2 TGM2 ANGPTL4 TOM1 ZYX ARL4D GMIP CCDC80 LRRN2 COL5A2 SPHK1 KIRREL3 INAVA MAPK8IP3 ULK1 ABHD2 KCTD11 PLSCR3 FOXD1 JUNB BEAN1 ITGAV TAGLN LTBP4 NT5E SERPINE2 GRB10 JUN
Column: CAS-109-2211-s002.docx-2-GENE_ID
Caption: normalized to the expression of GAPDH (glyceraldehyde‐3‐phosphate dehydrogenase). Primer sequences are shown in Table **S1**  Click here for additional data file

Paper: PMC6029837
